Paper: PMC11531942
Source: Rummagene, which extracts columns of genes from supplementary tables. Genes are given as human symbols even where the study used another organism, and not in the table's order.

Column: CAS-115-3788.nxml-TABLE_1-Patient_No; CAS-115-3788-s005.xlsx-Sheet1-Table_S2_Data_availability_for_genomic_pathological_and_clinical_analysis
Genes (6): SP2, SP5, SP1, SP3, SP4, SP6

Column: CAS-115-3788-s002.xlsx-Sheet1-Unnamed_6
Genes (134): SLC8A2, MGAT3, LYSMD4, NKTR, CAPRIN1, ZNF430, PSMG2, AZI2, AP1M1, IL4R, EFR3B, AGBL1, RAPGEFL1, ALPK2, OBSCN, IP6K1, VCP, DOCK4, HIVEP1, WDR6, PTBP3, ZBTB4, FAM186A, BAZ2A, DRAM2, MED13, DDX3X, NOLC1, OR8I2, SMG5, IRX3, NYAP2, MFAP4, XXYLT1, NOTCH2, SAAL1, DNAJC14, AP2A1, TET2, DYSF, TNRC6B, FBXL16, DRC2, WDR70, STMN1, OC90, SAP130, DCLRE1A, DHX29, MDH2, MYCL, CLOCK, EBI3, TVP23A, MOB3B, RBM20, SENP7, STOML2, MYH10, SLC20A1, LRP1, MED18, RBMS2, CFAP44, ZMYM1, FADD, GART, SMG7, ASH1L, GLOD4, CEP192, EFHB, TTYH2, NFIB, BUB1, MYO1H, SACK1B, APOB, PRPF40A, VCAN, TRA2B, NOP10, TTLL7, AFTPH, TMPPE, ZNF724, DOCK11, ANKDD1B, MCM6, GRIA2, APLP1, CORO2B, VAX2, SLC13A1, FAM163A, MYH4, PDLIM5, SOX18, CDC7, SPEN, TOP6BL, MRPL34, PLXNC1, SIK3, EIF2B2, SLX4, JPH2, ACAD10, COL23A1, CLP1, PALS1, ZNF429, RERE, AMOT, TMCC1, PNN, CLSTN3, CDH7, IPO7, POMT1, CSMD3, RPE, NAA15, ZNF253, MLNR, ZNF195, ARFGEF3, NANOGNB, MAST4, FBXO8, BRD10, NRROS, IFNGR1, PROX1
